Paper: PMC8358057
Gene lists read by software from the paper's tables and supplementary files (Rummagene). Names were converted to human gene symbols, whatever the organism studied; row order is not kept.

Column: 41597_2021_998_MOESM2_ESM.xlsx-AvN_degs-Gene
Caption: context to these changes, we performed Gene Set Variance Analysis (GSVA) on the top **2**  Supplementary File 2
Genes (860): A2M ABCA5 ABCA8 ABCB1 ABCB4 ABCC1 ABCG2 ABI3BP ACAT1 ACKR1 ACSS2 ACTG2 ADA2 ADAMDEC1 ADAMTS1 ADCY9 ADGRG7 ADGRL2 ADH1B ADH1C ADTRP AGT AHCYL2 AJUBA AKAP12 AKAP19 AKAP9 AKR1B10 ALDH1B1 ALOX5 ALPI AMPD1 ANGPTL1 ANK2 ANK3 ANKRD20A1 ANKRD22 ANKRD40CL ANLN ANO5 ANPEP ANXA3 AOC1 AOC3 AP1S3 APCDD1 APIP APOBEC1 APOBEC3B APPL2 AQP1 AQP8 ARHGAP15 ARHGAP42 ARL14 ARMCX1 ART3 ASCL2 ASPA ASPN ATAD2 ATP11A ATP2B1 AXIN2 AZGP1 B3GALT5 B3GNT7 BACE2 BCHE BEST2 BEST4 BEX4 BHLHE41 BLACAT1 BMP2 BRINP3 BTNL3 BTNL8 BUB1 BUB1B BYSL C11orf96 C16orf54 C1S C1orf115 C2CD4A C3orf85 C7 CA1 CA12 CA2 CA4 CA7 CADPS CALD1 CAMK2N1 CAVIN2 CBLIF CCDC68 CCDC80 CCL13 CCL14 CCL15 CCL19 CCL20 CCL21 CCL23 CCL24 CCL5 CCL8 CCNB1 CCNO CCNYL1 CCR2 CD14 CD160 CD163L1 CD177 CD1D CD302 CD36 CD37 CD44 CD48 CD55 CD69 CDA CDC25B CDC6 CDCA7 CDH3 CDHR2 CDHR5 CDK1 CDK4 CDKN2B CDKN3 CEACAM1 CEACAM7 CEMIP CENPA CENPH CENPK CENPW CEP55 CERK CERKL CES2 CFAP263 CFB CFD CFH CFHR1 CFI CHEK1 CHGA CHGB CHI3L1 CHL1 CHP2 CHRDL1 CIBAR1 CITED2 CKS2 CLCA4 CLDN1 CLDN2 CLDN23 CLDN8 CLEC10A CLEC2B CLEC3B CLIC2 CLIC3 CLIC5 CLIC6 CLMP CMSS1 CNKSR3 CNN1 CNNM4 CNRIP1 CNTN3 CNTN4 COLEC12 CP CPA3 CPED1 CPM CPNE5 CPNE8 CR2 CRACD CRIPTO CRIPTO3 CRYAB CRYBA2 CSE1L CSF2RB CTPS1 CWH43 CXCL1 CXCL11 CXCL12 CXCL13 CXCL2 CXCL3 CXCL8 CYBRD1 CYP4X1 DACH1 DCLK1 DCN DDR2 DDX60 DEFA5 DEFA6 DENND5B DHRS11 DHRS9 DLGAP5 DMBT1 DMKN DMXL2 DNAAF11 DOCK10 DPEP1 DPP10 DPP4 DPT DPYD DUOX2 DUOXA2 DUSP1 DUSP14 DUSP4 DUSP5 ECM1 ECRG4 ECT2 EDIL3 EDN3 EFCAB11 EFEMP1 EFNA2 EMP1 ENC1 ENDOD1 ENPP5 ENTPD5 EPB41L2 EPB41L3 EPB41L4A EPHA7 EPHB3 EPHX4 ETHE1 ETS2 EVI2A EVI2B F13A1 FABP1 FABP4 FABP6 FAIM FAM107B FAM13C FAM169A FAM47E FAM47E-STBD1 FBLN1 FBXO32 FDCSP FERMT1 FERMT2 FGF9 FGL2 FHL1 FKBP1B FLRT2 FMO5 FN1 FNBP1 FOXO1 FOXP2 FOXQ1 FRMD6 FRZB FUT8 FXYD1 FXYD5 FXYD6 FYB1 FZD3 GABRP GALNT12 GALNT6 GART GBA3 GCG GCNT2 GCNT3 GDF15 GDPD3 GGTA1 GHR GIMAP6 GIMAP7 GIMAP8 GINS1 GLDN GLIPR2 GLTP GNA11 GNB4 GNG2 GPAT3 GPC6 GPM6B GPNMB GPR18 GPSM2 GPT2 GPX2 GPX3 GRAMD2B GREM1 GREM2 GRHL1 GRIN2D GTF2IRD1 GUCA1B GUCA2A GUCA2B GULP1 GXYLT2 GZMA H1-2 HACD4 HAPLN1 HAS3 HDAC9 HEPACAM2 HERC5 HHIP HHLA2 HILPDA HLA-DPB1 HLA-DQA1 HLA-DQA2 HMMR HOXA5 HOXB6 HOXD1 HPGD HPGDS HRCT1 HS6ST2 HSD11B2 HSD17B2 HSD3B2 HYAL1 ID4 IFI6 IFIT1 IFITM1 IGFBP2 IGFBP3 IGSF9 IL17RD IL1R2 IL20RA IL33 IL6R INHBA INSL5 INSM1 IRAK1BP1 IRX3 ISX ITGA2 ITGA4 ITIH5 ITLN1 ITM2A ITM2C ITPKA JADE3 JAM2 JAZF1 JPH1 KAT2B KCNN4 KCTD12 KIF18A KIF20A KIF23 KLF4 KLF9 KLHL29 KLK10 KLK11 KLK6 KLRC1 KLRC2 KRT20 KRT23 KRT80 L1TD1 LAMA1 LCN15 LCN2 LDHD LEAP2 LGALS2 LGR5 LIFR LIPG LMOD1 LOC100652777 LPAR1 LPCAT1 LRP11 LRP8 LRRC1 LRRC19 LRRC66 LRRC8E LY6G6D LY6G6F LY75-CD302 LYPD8 MAB21L2 MACC1 MACIR MAD2L1 MAF MAGEH1 MALL MAMDC2 MAOA MAP1B MATN2 MCOLN2 ME1 MEF2C MEIS1 MEP1A MEP1B MET MFAP4 MFAP5 MGAT4A MGP MIER3 MMP1 MMP10 MMP12 MMP3 MMP7 MND1 MORC4 MPEG1 MRC1 MS4A1 MS4A12 MS4A7 MS4A8 MSLN MSX1 MSX2 MT1E MT1F MT1G MT1H MT1HL1 MT1M MT1X MT2A MTHFD1L MTM1 MUC12 MXD1 MXI1 MYC MYH11 MYL9 MYLK MYO1A MYO5A MYOT NAAA NAALADL1 NAP1L2 NDC80 NDN NDNF NEBL NEK2 NEURL1B NEUROD1 NFE2L3 NHERF1 NHSL1 NIBAN1 NKD1 NKX2-3 NME1 NMU NOB1 NPY1R NQO1 NR3C1 NR3C2 NR5A2 NUF2 NUSAP1 NXPE4 ODAM OGN OIP5 OLFM4 OLFML1 OLFML3 OPN3 OSBPL1A OSBPL3 OXGR1 P2RY1 P2RY14 PADI2 PAG1 PAQR5 PARPBP PBK PCCA PCDH19 PCDH7 PCDHB14 PCK1 PCLAF PCSK1 PCSK5 PDCD2L PDCD4 PDE3A PDE5A PDE6A PDE9A PDGFD PDGFRA PDK4 PDLIM2 PDLIM3 PDZK1 PDZK1IP1 PER3 PEX26 PF4 PGM5 PHLDA1 PHLPP2 PIK3CG PITX2 PKIB PLA2G10 PLAAT2 PLAAT4 PLAC8 PLCB4 PLCE1 PLCL2 PLEKHB1 PLEKHS1 PLN PLOD2 PLP1 PLPP1 PLSCR4 PMP22 PNLIPRP2 POSTN PPM1H PPP1R3C PPP2R3A PRC1 PRDX6 PRIMA1 PRKAR2B PRKCB PRMT3 PRNP PROS1 PSAT1 PTN PTPN13 PTPRC PTPRH PTPRR PUS7 PYY QPCT RAD54B RARRES1 RARRES2 RBM24 RBMS3 RCAN1 RCAN2 RCN1 RCSD1 RDX REG1A REG1B REG3A REG4 RELL1 RETNLB RETSAT RFC3 RGS1 RGS2 RHOF RHOU RMDN2 RNASEH2A RND3 RNF183 RNF43 RORA RPL22L1 RPP40 RRM2 RSAD2 RSPO3 RTN1 RUNDC3B RUVBL1 S100A11 S100A2 S100P SAMD5 SAMD9 SAPCD2 SBSPON SCARA5 SCG2 SCGB2A1 SCGN SCIN SCN7A SCNN1B SCUBE2 SDCBP2 SDR16C5 SECTM1 SEMA6A SEMA6D SERPINA1 SERPINA3 SERPINB5 SERPINE2 SETBP1 SFRP1 SGCE SGK1 SHCBP1 SI SLC11A2 SLC12A2 SLC13A2 SLC16A4 SLC16A9 SLC17A4 SLC1A1 SLC20A1 SLC22A4 SLC22A5 SLC25A20 SLC25A34 SLC26A2 SLC26A3 SLC2A13 SLC30A10 SLC30A4 SLC35D3 SLC35E4 SLC36A1 SLC39A10 SLC41A2 SLC46A3 SLC4A4 SLC51A SLC51B SLC5A1 SLC60A1 SLC6A14 SLC6A19 SLC6A6 SLC6A8 SLC7A11 SLC7A5 SLCO1B3 SLCO4A1 SMAD9 SMPD1 SMPDL3A SNAI2 SNTB1 SORD SOSTDC1 SOWAHA SOX4 SOX9 SP5 SPARCL1 SPC25 SPIB SPINK2 SPINK4 SPINK5 SPON1 SPPL2A SRPX SRPX2 SSPN SST ST6GALNAC6 STAP1 STBD1 STMN2 STRADB STXBP6 STYK1 STYXL2 SUGCT SULT1A1 SULT1A2 SYNC SYNE1 SYNE3 SYNM SYNPO2 SYTL1 TACSTD2 TAGLN TARP TBC1D16 TBC1D9 TBX3 TCEAL7 TCF21 TCF4 TCN1 TENT5C TESC TEX11 TGFBI TGIF1 THRB TIAM1 TIMP1 TIMP2 TINAG TKT TLCD2 TLCD3A TLR3 TLR4 TMCC3 TMEM100 TMEM140 TMEM158 TMEM171 TMEM200A TMEM220 TMEM37 TMEM45B TMEM47 TMEM71 TMEM72 TMEM97 TMT1A TNFRSF10B TNFRSF11B TNFRSF17 TNFRSF6B TNFSF13B TNFSF15 TNS1 TNS4 TOP2A TP53INP2 TPD52L1 TPH1 TPSAB1 TPSB2 TPX2 TRAF3IP3 TRAF5 TRANK1 TRAP1 TRIB3 TRIM16 TRIM29 TRIM36 TRIP13 TRIP6 TRPM6 TSC22D3 TSPAN7 TTC22 TTK TTLL6 TUBAL3 TUSC3 UBE2C UBE2E2 UBE2S UBE2T UGDH UGP2 UGT2A3 UGT2B15 UGT2B17 UNC5CL UPP1 USP2 UTP4 VCAM1 VIP VIPR1 VLDLR VSIG4 VSNL1 VSTM2A WASF3 WDR72 WIPF1 WNT2B WSCD1 WWTR1 XDH XKR4 YEATS4 ZC3HAV1L ZCCHC24 ZEB2 ZFPM2 ZG16 ZNF304 ZNF367 ZNF415 ZNF43 ZNF503 ZNF575 ZNF729 ZNRF3 ZSCAN18 ZZEF1

Column: 41597_2021_998_MOESM2_ESM.xlsx-CvA_degs-Gene
Caption: context to these changes, we performed Gene Set Variance Analysis (GSVA) on the top **2**  Supplementary File 2
Genes (260): ACSM3 ADAMTS12 ADAMTS2 ADGRL2 ADGRL4 ADH1C ADH6 ADTRP AGR3 AKAP12 AKR1B10 ALDH1A1 ANOS1 ANTXR1 AREG ARHGAP44 ART3 ASPN ASRGL1 ATP8A1 AXDND1 B3GNT6 BCAT1 BCL2A1 BGN C11orf96 CACNA2D2 CALD1 CAPN9 CBLIF CCL18 CCL2 CCL3 CCL3L1 CCL3L3 CCL8 CCN1 CD69 CDH11 CEL CHN1 CKB CKMT2 CLCA1 CLEC2B CNTN3 COL10A1 COL11A1 COL12A1 COL15A1 COL1A1 COL1A2 COL3A1 COL4A1 COL4A5 COL5A1 COL5A2 COL6A3 COL8A1 CSRP2 CTHRC1 CTSE CWH43 CXCL10 CXCL13 CXCL5 CXCL6 CXCL8 CXCL9 CYP4X1 DEFA5 DEFA6 DKK3 DUOX2 DUOXA2 DUSP1 EDNRA EGFL6 ELAPOR1 ELOVL5 EPHA4 EREG FAM3D FAP FBN1 FCGBP FCGR2A FCGR3B FN1 FNDC1 FOXA1 FRMD6 G0S2 GABBR1 GCG GNB4 GNG4 GPC6 GPNMB GPR15LG GREM1 GUCY1A1 GUCY1B1 GULP1 GZMB HCAR3 HEPACAM2 HMGCS2 HOMER1 HOPX HSD11B2 HTRA1 HYAL1 HYCC1 ID3 ID4 IFI44L IFIT1 IGF2 IGFBP2 IGFBP3 IGFBP5 IGH IL24 IL6 INHBA INS-IGF2 INSL5 IRX3 ITLN1 JCHAIN KLHL5 KLK11 KRT23 L1TD1 LARP6 LCN15 LDLRAD3 LEFTY1 LOX LUM LY6E MAP7D2 MB MEIS1 MFAP2 MLPH MMP1 MMP2 MNDA MRAP2 MUC2 MUC4 MXRA5 MYH10 NAT2 NCF2 NPDC1 NPTX2 NR3C2 NXPE1 NXPE4 OLFM4 PALM2AKAP2 PCSK1 PIGR PLAU PLOD2 POSTN POU2AF3 PPBP PPP1R9A PRAC1 PRKACB PRNP PRRX1 PRUNE2 PTGDR PTGS2 PTPRR QPCT RAB27B RAB31 RAI14 RBMS1 RBP1 RDX REG4 RETNLB RGS1 ROBO1 S100A8 SAMD5 SBSPON SCRN1 SDR16C5 SELENBP1 SERPINA1 SERPINA3 SERPINB5 SERPINE1 SFRP2 SFRP4 SHISA2 SLC16A10 SLC28A2 SLC38A4 SLITRK6 SMAD9 SNAI2 SNX10 SPARC SPINK4 SPOCK1 SPON2 SPP1 SST ST6GALNAC1 STMN3 STYXL2 SULF1 SULT1B1 SYTL1 SYTL5 TBX3 TCEA3 TCF4 TCFL5 TCN1 TDO2 THBS2 THY1 TIMP3 TMEM200A TMEM47 TNC TNFAIP6 TNFRSF11A TNFSF13B TOX TREM1 TWIST1 UBD UGT1A1 UGT1A10 UGT1A3 UGT1A4 UGT1A5 UGT1A6 UGT1A7 UGT1A8 UGT1A9 UGT2B17 VCAM1 VCAN VSIG2 VWA5A WASF3 ZBTB7C ZCCHC24

Column: 41597_2021_998_MOESM2_ESM.xlsx-CvN_degs-Gene
Caption: context to these changes, we performed Gene Set Variance Analysis (GSVA) on the top **2**  Supplementary File 2
Genes (1073): A1CF ABCA5 ABCA8 ABCB1 ABCB4 ABCC3 ABCG2 ABHD3 ABI3BP ACAA2 ACADS ACAT1 ACSL4 ACVR1C ACVRL1 ADAM28 ADAMDEC1 ADAMTS12 ADAMTS2 ADCY9 ADGRG7 ADGRL3 ADH1B ADH1C ADH6 ADRA2A ADTRP AGR3 AGT AHCY AHCYL2 AHNAK AJUBA AKAP19 AKAP7 AKAP9 AKR1B10 ALDH1A1 ALKAL2 ALPI AMPD1 ANGPTL1 ANK2 ANK3 ANKRD40CL ANLN ANO5 ANOS1 ANPEP AOC1 AOC3 APCDD1 APOBEC3B APOBR APPL2 AQP8 AQP9 AREG ARHGAP42 ARHGAP44 ARL14 ARRDC4 ASB9 ASCL2 ASNS ASPA ASPM ATAD2 ATOSA ATP11A ATP1A2 ATP2A3 ATP8A1 ATP8B1 AURKA AXIN2 AZGP1 B3GALT5 B3GNT6 B3GNT7 BBIP1 BCAR3 BCAS1 BCHE BCL2 BCL2A1 BEST2 BEST4 BEX4 BGN BHLHE41 BIRC5 BLACAT1 BMAL2 BMP2 BMP5 BOP1 BRINP3 BRIX1 BTNL3 BTNL8 BUB1 BUB1B BYSL C16orf54 C1orf115 C1orf21 C1orf210 C2 C2CD4A C3orf70 C3orf85 C7 CA1 CA12 CA2 CA4 CA7 CADPS CAPN5 CAPN9 CASD1 CASP7 CBFB CBX2 CBX4 CCDC68 CCDC85B CCL14 CCL15 CCL19 CCL20 CCL23 CCL28 CCL3 CCL3L1 CCL3L3 CCN4 CCNA2 CCNB1 CCND1 CCNYL1 CD160 CD163L1 CD177 CD1D CD36 CDA CDC20 CDC25B CDC45 CDC50B CDC6 CDCA3 CDCA5 CDCA7 CDH11 CDH3 CDHR2 CDHR5 CDK1 CDK4 CDKL1 CDKN2B CDKN3 CEACAM1 CEACAM7 CEBPB CEL CEMIP CENPA CENPF CENPH CENPI CENPK CENPN CENPW CEP55 CEP72 CES2 CES3 CFAP263 CFB CFD CFI CHEK1 CHGA CHGB CHI3L1 CHL1 CHP2 CHRDL1 CHST5 CIBAR1 CIP2A CIPC CITED2 CKB CKMT1A CKMT1B CKMT2 CKS2 CLCA1 CLCA4 CLDN1 CLDN2 CLDN23 CLDN8 CLEC3B CLIC5 CLIC6 CLMN CLU CMSS1 CNNM4 CNTN3 CNTN4 COL10A1 COL11A1 COL12A1 COL1A1 COL1A2 COL4A1 COL4A5 COL5A2 COL6A3 COL8A1 COLEC12 COXFA4L3 CP CPA3 CPM CPNE1 CPNE5 CPNE8 CPT2 CR2 CRACD CRIPTO CRIPTO3 CSE1L CSGALNACT1 CST1 CTHRC1 CTPS1 CWH43 CXCL1 CXCL10 CXCL11 CXCL12 CXCL13 CXCL2 CXCL3 CXCL5 CXCL6 CXCL8 CYBRD1 CYP2C18 CYP4X1 DACH1 DBF4 DCAF13 DCUN1D5 DDIAS DDIT4 DDX60 DEFB1 DENND2A DEPDC1B DGAT2 DHRS11 DHRS9 DIAPH3 DISP2 DKC1 DLGAP5 DNASE1L3 DPEP1 DPP10 DPYD DRAM1 DSC2 DSC3 DSCC1 DTL DUOX2 DUSP14 E2F6 E2F7 ECI2 ECRG4 ECT2 EDIL3 EDN3 EDNRA EEF1E1 EFCAB11 EFHC2 EGFL6 EIF2S2 EIF4E3 EIF5A2 ELOVL5 EMP1 ENC1 ENDOD1 ENPP2 ENTPD5 EPB41L3 EPB41L4A EPB41L4B EPDR1 EPHA7 EPHX2 EPHX4 ERCC6L EREG ERP27 ETFDH ETHE1 ETV4 EVA1A EVI2B EXOSC8 EZH2 F13A1 F2RL2 FABP1 FABP4 FABP6 FADS1 FAM107A FAM107B FAM216A FAM3B FAM3D FAM47E FAM47E-STBD1 FAM89A FANCD2 FANCI FAP FAS FBXO32 FBXO5 FCGBP FCGR3A FCGR3B FDCSP FEN1 FFAR4 FGF9 FGFR2 FGL2 FHL1 FIGNL1 FIRRM FJX1 FKBP1B FMO5 FNDC1 FNIP2 FOXM1 FOXP2 FOXQ1 FRMD3 FRMD4B FRZB FUCA1 FXYD1 FXYD3 FXYD5 GABBR1 GAL GALNT12 GALNT6 GART GBA3 GCG GCNT2 GCNT3 GDF15 GDPD3 GGT6 GGTA1 GHR GINS1 GLDN GLIPR2 GLTP GNA11 GNAI1 GNG2 GNG4 GNL3 GOLM1 GPA33 GPAT3 GPD1L GPM6B GPR143 GPR15LG GPR180 GPSM2 GPX3 GRAMD1C GRAMD2B GREM2 GRHL1 GRIN2D GSN GSTA2 GTF2IRD1 GTF3A GUCA1B GUCA2A GUCA2B GZMB H1-2 HAUS6 HCAR3 HDAC9 HELLS HEPACAM2 HHIP HHLA2 HIGD1A HILPDA HJURP HMGCS2 HMMR HOMER1 HOXD1 HPGD HPGDS HRCT1 HS2ST1 HS6ST2 HSD11B2 HSD17B2 HSD3B2 HSPH1 IFITM1 IFITM2 IFITM3 IGF2BP3 IGH IGK IGLL5 IGSF9 IL13RA2 IL1B IL1R2 IL24 IL33 IL6R INHBA INSL5 IQGAP2 IRAG2 IRAK1BP1 ISX ITGA2 ITLN1 ITM2A ITM2C ITPKA JADE3 JCHAIN JPH1 KAT2B KBTBD11 KCNMA1 KCTD12 KCTD9 KIAA0513 KIF11 KIF14 KIF15 KIF16B KIF18A KIF18B KIF20A KIF23 KIF2C KIF4A KIT KLB KLF4 KLF9 KLHL29 KLK10 KLK6 KLRB1 KRT20 KRT23 KRT80 LAMA1 LCN2 LDHD LDLRAD3 LEF1 LGALS2 LGALS4 LGR5 LIFR LIMA1 LIPG LMNB2 LOC100652777 LOXL2 LPAR1 LPCAT1 LRP11 LRP8 LRRC19 LRRC31 LRRC66 LRRC75A LRRC8E LXN LY6E LY6G6D LY6G6F LYAR LYPD8 MACC1 MACIR MAD2L1 MAD2L2 MALL MAMDC2 MAOA MAP3K20 MAP7D2 MATN2 MB MBOAT1 MCM10 MCM2 MCOLN2 MEF2C MELK MEP1A MEP1B MET MFAP2 MFAP4 MGAT4A MGLL MIER1 MIER3 MMP1 MMP10 MMP11 MMP12 MMP3 MMP7 MND1 MOB3B MOGAT2 MORC4 MPEG1 MRE11 MRGBP MRPL17 MRPS17 MRPS23 MS4A1 MS4A12 MS4A8 MSX1 MSX2 MT1E MT1F MT1G MT1H MT1HL1 MT1M MT1X MT2A MTFR2 MTHFD1L MTHFD2 MTM1 MUC12 MUC2 MUC4 MXD1 MXI1 MYBL2 MYC MYH11 MYLK MYO1A MYOT MZT1 NAAA NANP NAP1L2 NAT1 NAT2 NCAPG NCAPG2 NCAPH NDN NEBL NECTIN3 NEDD4L NEK2 NELFCD NFE2L3 NHSL1 NIT2 NKX2-3 NLE1 NME1 NMU NNMT NOP56 NPTX2 NPY1R NR1H4 NR3C1 NR3C2 NR5A2 NT5DC2 NUDCD1 NUF2 NUFIP1 NUP155 NUP37 NUSAP1 NXPE1 NXPE4 OBI1 OGN OIP5 OLFML2B OPN3 ORC6 OSBPL1A OSBPL3 P2RX4 P2RY1 P2RY14 PABPC1L PACC1 PADI2 PAFAH1B3 PAG1 PAICS PALD1 PAPSS2 PAQR5 PAQR8 PARM1 PARPBP PBK PBLD PCDH20 PCK1 PCSK5 PCSK9 PDCD2L PDCD4 PDE3A PDE4D PDE5A PDE6A PDE9A PDGFD PDK4 PDPN PEX26 PFDN4 PGCKA1 PGM1 PGM5 PHF19 PHGR1 PHLDA1 PHLPP2 PHYKPL PID1 PIGR PIGZ PIK3CG PIP5K1B PITPNM3 PKIB PLA2G10 PLA2G2A PLAAT2 PLAAT3 PLAC8 PLAU PLCB1 PLCD1 PLCE1 PLCL2 PLP1 PLPP1 PLS3 PLSCR4 PLXNA1 PMAIP1 PMEPA1 PNLIPRP2 POGLUT2 POLE2 POLR1C POLR1G POU2AF1 PPARGC1A PPARGC1B PPAT PPBP PPIL1 PPM1H PPP1R12B PPP2R3A PRAC1 PRC1 PRDX4 PRDX6 PRIM1 PRIMA1 PRKACB PRKAR2B PRKDC PRMT3 PROCR PRRX1 PRSS12 PSAT1 PSMG1 PSPH PTGDR PTGER4 PTGS2 PTP4A1 PTPN21 PTPRH PTPRR PTTG1 PUS7 PXMP2 PYY QPCT RAB27A RAB27B RAD51AP1 RAD54B RAE1 RARRES1 RASSF6 RAVER2 RBM24 RBM47 RCAN2 RCBTB1 RCN1 RDH5 REG1A REG1B REG3A RELL1 RETNLB RETREG1 RETSAT RFC3 RFC4 RGS13 RHOU RIOK3 RIPK2 RMDN2 RNASEH2A RNASEL RNF125 RNF183 RNF43 RPF2 RPL22L1 RPP40 RRM2 RUMY1 RUMY2 RUMY3 RUMY4 RUNDC3B RUVBL1 S100A11 S100A2 S100A8 S100A9 S100P SACK1D SAMD13 SAMD9 SAPCD2 SBSPON SCARA5 SCD SCG2 SCGB2A1 SCGN SCIN SCN7A SCNN1A SCNN1B SCUBE2 SDCBP2 SECTM1 SELENBP1 SELENOP SEMA6A SEMA6D SERPINB5 SERPINE1 SERPINE2 SETBP1 SFRP1 SFRP4 SFTA2 SGK1 SGO2 SHCBP1 SHISA2 SHMT2 SI SIAE SIDT1 SIM2 SIPA1L2 SKA3 SLC11A2 SLC13A2 SLC16A9 SLC17A4 SLC1A1 SLC22A23 SLC22A5 SLC25A20 SLC25A32 SLC25A34 SLC26A2 SLC26A3 SLC28A2 SLC2A12 SLC2A13 SLC30A10 SLC30A4 SLC35D1 SLC35D3 SLC36A1 SLC38A5 SLC39A10 SLC41A2 SLC44A4 SLC46A3 SLC4A4 SLC51A SLC51B SLC60A1 SLC6A14 SLC6A19 SLC6A6 SLC7A11 SLC7A5 SLC9A2 SLCO1B3 SLCO2A1 SLCO4A1 SLITRK6 SMIM14 SMIM22 SMIM31 SMKR1 SMPD1 SMPDL3A SNTB1 SNX10 SOCS6 SORD SOSTDC1 SOWAHA SOX4 SOX9 SP5 SPARC SPC25 SPIB SPINK2 SPINK5 SPMIP4 SPON1 SPON2 SPP1 SPPL2A SQLE SQOR SRPX SRPX2 SSPN SST SSTR1 ST6GALNAC1 ST6GALNAC6 STAP2 STBD1 STC1 STC2 STIL STMN2 STMN3 STXBP1 STYK1 STYXL2 SULF1 SULT1A1 SULT1A2 SULT1A3 SULT1A4 SULT1B1 SULT2B1 SUV39H2 SYNC SYNE3 SYNM SYNPO2 SYTL2 SYTL5 TACSTD2 TAF1A TARP TBC1D16 TBC1D9 TCEA3 TCF21 TCFL5 TCN1 TDO2 TDP2 TEAD4 TENT5A TENT5C TEP1 TESC TEX11 TEX30 TFCP2L1 TGFBI THBS2 THRB THY1 TIMP1 TINAG TIPIN TKT TLCD2 TLCD4 TLR3 TMCC3 TMED6 TMEM100 TMEM158 TMEM171 TMEM220 TMEM238L TMEM37 TMEM54 TMEM72 TMEM97 TMPRSS2 TMT1A TNFAIP6 TNFRSF11A TNFRSF11B TNFRSF17 TNFRSF6B TNFSF10 TNFSF15 TOMM34 TOP1MT TOP2A TOX TP53I3 TP53INP2 TP53RK TPD52L1 TPH1 TPSAB1 TPSB2 TPX2 TRAF5 TRANK1 TRAP1 TREM1 TREX2 TRHDE TRIB3 TRIM29 TRIM36 TRIM59 TRIP13 TRPM6 TSPAN1 TSPAN5 TSPAN7 TST TTC22 TTI1 TTK TTLL6 TUBAL3 TWIST1 UBD UBE2C UBE2S UBE2T UGDH UGGT2 UGP2 UGT1A1 UGT1A10 UGT1A3 UGT1A4 UGT1A5 UGT1A6 UGT1A7 UGT1A8 UGT1A9 UGT2A3 UGT2B15 UGT2B17 UHRF1 UNC5CL USP2 UTP14A UTP25 UTP4 VILL VIPR1 VLDLR VSIG2 VSNL1 VSTM2A VWA5A WDR12 WDR4 WDR43 WDR72 WNT2 WNT5A WSCD1 XDH XPOT ZBTB7C ZC3H12C ZC3HAV1L ZDHHC9 ZEB2 ZFP3 ZG16 ZIC2 ZNF239 ZNF367 ZNF503 ZNF575 ZNRF3 ZZEF1
